Paper: PMC7933222
Source: Rummagene, which extracts columns of genes from supplementary tables. Genes are given as human symbols even where the study used another organism, and not in the table's order.

Column: fimmu-12-634402.nxml--Target
Caption: amplification of the genes of interest and final primer concentrations can be found in **Table 1**  Sequences and concentrations of primers used for target detectionβ-actinGAPDHCYPADectin-1TNF-αIL-6IL-2IL-12 p40IL-15IL-18IL-10IL-10RαIL-10Rβ
Genes (7): IL18, IL10, PPIA, IL2, IL6, GAPDH, IL15
